Paper: PMC5073823
Source: Rummagene, which extracts columns of genes from supplementary tables. Genes are given as human symbols even where the study used another organism, and not in the table's order.

Column: 13567_2016_392_MOESM2_ESM.xlsx-Validation-Unnamed_1
Genes (9): CCL4 GBP2 IL1B IL1A IGF1 LTBP1 CXCL8 CCL2 SAA1

Column: 13567_2016_392_MOESM1_ESM.xlsx-Low_responder-List_of_transcripts_regulated_in_PMBCs_of_low_responders_vs_untreated_control_with_FDR_0_2
Genes (96): TBXAS1 IGF1 IRAK3 NRP1 CD69 DMXL2 SOCS3 BCL3 PFKFB3 SLC2A3 CD14 CXCL16 TIMP1 GIMAP2 NRG1 CXCL2 IL1RAP IL1R2 CD274 CXCL8 CHST15 IL1B PKIG UPP1 HIP1 GPM6B MYOF PARP14 CHRD MMP14 UBD GBP2 ACOD1 RCAN1 NFAM1 STEAP4 LTBP1 TNIP3 MAP3K5 TAPBP SOD2 CCL3L1 OCSTAMP PNP NFKB2 IL1A PSME2 CHMP7 GPR84 DPM1 CD8B CCL8 CLEC2B SELENOP PKIB EMILIN2 CCL23 KCNJ15 CEBPB TRIM21 ANXA2 TGM3 P2RY12 IL1RN GBP1 COX7C DCSTAMP COXFA4L3 PIM2 CCL22 STX3 LYZ S100A12 ACSL1 ATAD1 CCL2 TNFAIP6 HECW2 FSCN1 ATP8B4 S100A9 BIRC3 EPAS1 CCL4 IL23R CHI3L2 GBP6 SLC29A1 S100A8 SAA1 SLC39A14 CYP1A1 NRP2 CCL17 CLDN17 BST2

Column: 13567_2016_392_MOESM1_ESM.xlsx-High_responder-List_of_transcripts_regulated_in_PMBCs_of_high_responders_vs_untreated_control_with_FDR_0_2
Genes (21): LTBP1 CCL4 VNN1 GIMAP2 BCL3 SLC39A14 SOD2 GPR84 UBD PKIG IGF1 IL1B ACOD1 TIMP1 SAA1 TNIP3 SPON2 P2RY12 CCL3L1 CXCL2 TNFSF15

Column: 13567_2016_392_MOESM1_ESM.xlsx-Low_responder_PHA-List_of_transcripts_regulated_in_PMBCs_of_Low_responders_treated_with_PHA_vs_control_treated_with_PHA_with_FDR_0_2
Genes (21): KIF23 RHOBTB1 RTKN2 CCNB1 SPDL1 IRAK1BP1 CHAC1 IL21 ECT2 NDC80 PBK IL2 MCEE DHX9 CABYR SGO2 SOX4 ARHGAP19 DIAPH3 DLGAP5 CCNB3
